Source: Rummagene, which extracts columns of genes from supplementary tables. Genes are given as human symbols even where the study used another organism, and not in the table's order.

Genes (145): PRKDC, DLG5, FGFR3, AHCY, STAP2, CCND1, CENPF, B4GALT6, DOCK4, NCAPG, FANCI, PSMC3IP, VRK2, IRF6, RAD51AP1, GINS1, MAD2L1, UNG, LMNB2, CDT1, HROB, ESM1, COL4A5, ULBP2, HSPB1, KRT32, MCM4, TYMS, DHX34, RCN2, TOP2A, KIF18B, WNT5A, FAP, BMAL2, ASPN, PRC1, RBBP8, DUSP10, DSG2, FOXM1, ICAM5, CXCL2, PBK, ADGRA3, HMGB3, CHST3, TUFT1, ARNT2, CCNF, NPL, RAPGEFL1, TFRC, GALNT11, IGF2BP3, NEK2, ATP2C1, TMEM132A, GJA1, FN1, STK3, HSPA4L, LAMB1, NUSAP1, IGFBP2, BIRC5, MMP1, FGD6, CHAF1B, KIF2C, CEP55, ZWINT, TTK, PKP1, TCIM, HDGFL3, VASH2, GJB5, FZD6, CKS1B, HOXA10, CDC45, MCM10, NDC80, RAI14, HOXC6, ITGAV, ABCC1, STX1A, INPP1, SRD5A1, PLXNA1, CLEC5A, KIF14, POSTN, DNA2, KREMEN2, TMEM51, CHEK1, HJURP, SOX4, UBE2C, COL7A1, KIF23, TNFRSF10B, CST1, CDC6, DTL, PIMREG, BRCA1, ASPM, PLAU, GADD45A, FXYD2, PTGS2, LHX2, ROBO1, RACGAP1, PDCD5, ABCA3, BUB1B, PLA2G3, ZWILCH, SGK1, PLK4, CDK1, GPSM2, TK1, IGSF3, TNFAIP6, ECT2, ESPL1, PTTG1, FJX1, KIF20A, MEST, PPIF, FERMT1, CELSR2, ST6GALNAC2, NOX4, OIP5, CENPN, MELK, STAR
Column: 41419_2021_3845_MOESM1_ESM.docx-0-Unnamed_1
Caption: expressed in NPC, we utilised three Gene Expression Omnibus (GEO) datasets (GEO accession numbers: GSE**1**)  Gene intersection of three GEO databases and the main localisation of these genes

Paper: PMC8163785
